Paper: PMC12513832
Gene lists read by software from the paper's tables and supplementary files (Rummagene). Names were converted to human gene symbols, whatever the organism studied; row order is not kept.

Column: 41588_2025_2351_MOESM4_ESM.xlsx-Supplementary_Table_3-Unnamed_1; 41588_2025_2351_MOESM5_ESM.xlsx-Supplementary_Data_3-Unnamed_0
Genes (17): CD14, CD163, CD274, CD34, CD4, CD44, CD68, CD8A, CR2, FOXP3, HLA-A, ICOS, IDO1, LAG3, PECAM1, PTPRC, SMN1

Column: 41588_2025_2351_MOESM5_ESM.xlsx-Supplementary_Data_4-CD4_M1_M2_genes
Genes (254): APOE, APOL6, AQP9, BATF, BCL2A1, BIRC3, BLK, BRAF, BST1, C1QA, C1QB, C3AR1, C5AR1, CAMP, CCL13, CCL14, CCL17, CCL18, CCL19, CCL20, CCL22, CCL23, CCL4, CCL5, CCL7, CCL8, CCND2, CCR2, CCR3, CCR4, CCR5, CCR6, CCR7, CD160, CD163, CD180, CD19, CD1A, CD1B, CD1C, CD1D, CD1E, CD2, CD209, CD22, CD244, CD247, CD27, CD28, CD300A, CD33, CD37, CD38, CD3D, CD3E, CD3G, CD4, CD40, CD40LG, CD5, CD6, CD68, CD69, CD7, CD70, CD79A, CD79B, CD80, CD81, CD86, CD8A, CD8B, CD96, CDC25A, CDK6, CEACAM3, CEACAM8, CFP, CLEC4A, CLEC7A, CMA1, CPA3, CR2, CREB5, CSF1, CSF2, CSF3R, CTLA4, CTSG, CTSL, CTSW, CXCL10, CXCL11, CXCL13, CXCL3, CXCL5, CXCL9, CXCR1, CXCR2, CXCR5, CXCR6, DPP4, DUSP2, EBI3, EFNA5, EGR2, ELANE, ETS1, FASLG, FCER1A, FCER2, FCGR1A, FCGR3B, FCGRT, FCN1, FCRL2, FLT3LG, FOXP3, FPR1, FPR2, FPR3, FZD2, FZD3, GATA3, GNG7, GNLY, GPC4, GZMA, GZMB, GZMH, GZMK, GZMM, HCK, HDC, HHEX, HSPA6, ICOS, IDH1, IDO1, IFNG, IL12B, IL12RB2, IL17A, IL18R1, IL18RAP, IL1A, IL1B, IL21, IL26, IL2RA, IL2RB, IL3, IL33R, IL4, IL4R, IL5, IL5RA, IL7, IL7R, IL9, IRF8, ITK, KLRB1, KLRD1, KLRF1, KLRG1, KLRK1, LAG3, LAIR1, LAIR2, LAMP3, LAT, LCK, LEF1, LGALS3, LGALS9, LILRA3, LILRA4, LILRB2, LILRB4, LTA, LTB, LY86, LY9, MAP4K2, MARCO, MMP9, MRC1, MS4A1, MS4A2, MS4A4A, MS4A6A, MSR1, MYB, NCOR2, NKG7, NLRP3, NOD2, NR4A3, OLR1, OTOA, P2RY13, PDCD1, PDCD1LG2, PDK1, PLA1A, PMCH, PNOC, PPBP, PRF1, PRG2, PVRIG, RASGRP2, REN, RORA, RSAD2, S100A12, SAMSN1, SELL, SFXN1, SH2D1A, SIGLEC1, SLAMF1, SMPD3, SOCS1, SPIB, SPRED1, SSX1, STING1, TBX21, TCF7, TCL1A, TFRC, THEM4, TLR2, TLR7, TLR8, TNFAIP6, TNFRSF10C, TNFRSF11A, TNFRSF13B, TNFRSF25, TNFRSF4, TNFSF14, TNFSF8, TPSAB1, TRAT1, TREM1, TREM2, TXK, WNT5B, WNT7A, ZAP70, ZBTB32

Column: 41588_2025_2351_MOESM5_ESM.xlsx-Supplementary_Data_4-ProliferatingTumor_Granulocytes_Vessels_genes
Genes (630): A2M, ACTB, ADA, ADM, AKAP1, ALDOA, ANGPT2, ANGPTL4, ANP32B, ANXA1, APLNR, APP, AQP9, AREG, ASL, ATF3, ATOX1, B2M, BAD, BCL2A1, BCL6, BCL6B, BID, BIRC3, BIRC5, BLVRA, BMP4, BNIP3, BRAF, BRD2, BST1, BST2, C1QBP, C1R, C1S, C3AR1, C5AR1, CALML3, CALML5, CAMP, CAPN2, CASP1, CBLC, CCL13, CCL14, CCL17, CCL18, CCL19, CCL2, CCL20, CCL22, CCL23, CCL4, CCL5, CCL7, CCL8, CCNA1, CCNB1, CCND1, CCND2, CCND3, CCR2, CCR3, CCR5, CCR7, CD160, CD164, CD180, CD19, CD1A, CD1B, CD1C, CD1D, CD1E, CD2, CD200, CD209, CD22, CD24, CD244, CD247, CD27, CD276, CD28, CD300A, CD34, CD37, CD38, CD3D, CD3E, CD3G, CD4, CD40, CD40LG, CD44, CD46, CD47, CD5, CD55, CD58, CD59, CD6, CD63, CD69, CD70, CD74, CD79A, CD79B, CD80, CD81, CD86, CD8A, CD9, CD96, CD99, CDC20, CDH1, CDH3, CDH5, CDK4, CDKN1A, CDKN2D, CEACAM3, CEACAM6, CEACAM8, CFB, CFI, CFP, CKLF, CLEC14A, CLEC4A, CLEC4E, CLEC7A, CLU, CMA1, CMTM6, CNOT2, COL17A1, COX4I1, COX5B, COX6A1, COX6B1, COXFA4L2, CPA3, CR1, CR2, CRABP2, CREB5, CSF1, CSF2RB, CSF3, CSF3R, CTLA4, CTNNB1, CTSG, CTSH, CX3CL1, CXADR, CXCL1, CXCL10, CXCL11, CXCL14, CXCL2, CXCL3, CXCL5, CXCL9, CXCR1, CXCR2, CXCR4, CXCR6, DAXX, DDIT3, DDIT4, DLL1, DLL4, DSC3, DSP, DST, DUSP1, DUSP2, DUSP6, ECSIT, EDN1, EFNA1, EFNA5, EGR1, EGR2, EIF2B4, EIF4EBP1, ELANE, ELMO1, ENG, ENO1, ENTPD1, EPCAM, ERCC3, ERG, ETS1, ETS2, EWSR1, F2RL1, FADD, FAM124B, FASLG, FCAR, FCER1A, FCGR3B, FCGRT, FCN1, FCRL2, FH, FLNA, FLNB, FLT1, FLT3LG, FOS, FOSL1, FOXP3, FPR1, FPR2, FPR3, FUBP1, FZD3, FZD4, FZD6, GADD45B, GATA2, GBP1, GBP2, GIMAP4, GIMAP6, GLUD1, GLUL, GMIP, GNAS, GNG12, GNG7, GNLY, GOT2, GPC4, GPI, GPX1, GPX4, GRB2, GRB7, GUSB, GZMA, GZMB, GZMH, GZMK, GZMM, HCK, HDAC1, HDAC3, HDC, HHEX, HIF1A, HK1, HMGA1, HMGB1, HPRT1, HSP90B1, HSPA1A, HSPA2, HSPA6, HSPB1, ICAM1, ICAM2, ID1, ID2, IDH2, IDO1, IER3, IFI16, IFI27, IFI35, IFI6, IFIT3, IFITM1, IFITM2, IFNG, IFNGR1, IFNGR2, IGF2R, IGFBP3, IL12B, IL15RA, IL17RA, IL18R1, IL18RAP, IL1A, IL1B, IL1R2, IL1RN, IL20RB, IL21, IL2RA, IL2RB, IL3, IL32, IL33R, IL3RA, IL4, IL4R, IL5RA, IL6R, IL6ST, IL7R, ILF3, INHBA, IRF1, IRF3, IRF7, IRF8, IRF9, ISG15, ISG20, ITGA5, ITGA6, ITGAX, ITGB1, ITGB4, ITGB6, ITK, JAG1, JAK1, JUN, JUNB, JUP, KEAP1, KLF4, KLRB1, KLRD1, KLRF1, KLRG1, KLRK1, KRT14, KRT17, KRT18, KRT19, KRT5, KRT6A, KRT6B, KRT6C, KRT7, LAIR2, LAMA3, LAMA5, LAMB3, LAMC2, LAMP2, LAMP3, LAT, LCK, LCN2, LCP1, LDHA, LDHB, LEF1, LGALS3, LILRA3, LILRB2, LILRB3, LOXL2, LRRC32, LTB, LTBP1, LTBR, LY6E, LY86, LY9, LYZ, MAD2L2, MAGEA4, MAGEA6, MAP3K13, MAPK12, MBNL1, MCAM, MCL1, MCM2, MCM4, MCM5, MCM7, MECOM, MEF2C, MEFV, MET, MFNG, MIF, MME, MMP1, MMP3, MMP7, MMP9, MMRN2, MS4A1, MS4A2, MS4A6A, MTF1, MUC1, MX1, MYB, MYC, MYD88, NASP, NCOR1, NCOR2, NDUFA1, NDUFA11, NDUFA12, NDUFA13, NDUFA2, NDUFA6, NDUFA7, NDUFB10, NDUFB11, NDUFB4, NDUFB7, NDUFB8, NDUFS7, NDUFS8, NFAM1, NFE2L2, NFKBIA, NFKBIZ, NLRP3, NOD2, NOS3, NOTCH1, NPM1, NR4A1, NR4A3, NRP1, NTHL1, NUPR1, OAS1, OAS2, OAS3, OASL, OAT, OAZ1, OSM, P2RY13, P4HA1, P4HA2, PALMD, PARP9, PCNA, PDCD1, PDCD1LG2, PDGFA, PDGFD, PDK1, PDPN, PDZK1IP1, PEBP1, PECAM1, PFKFB3, PGF, PHGDH, PIAS4, PIK3R3, PIM1, PIN1, PKM, PKP3, PLA1A, PLAT, PLAU, PLAUR, PMAIP1, PML, PNOC, POLR2A, POLR2H, POLR2J, PPBP, PPP2R1A, PPP3CA, PRDX5, PRF1, PRG2, PRKCD, PRR5, PSMB10, PSMB2, PSMB5, PSMB7, PSMB8, PSMB9, PSMC4, PSMD7, PTGS2, PTTG1, PUM1, PVRIG, PYCARD, PYCR2, RAB7A, RAC1, RAC2, RASA4, RASGRP2, RBL2, RBX1, RELA, RFC4, RHOA, RHOB, RIPK2, ROBO4, RPL23, RPL7A, RPLP0, RPS27A, RPS6, RSAD2, S100A12, S100A7, S100A8, S100A9, SAA1, SAMSN1, SDHA, SELE, SELL, SELP, SERINC1, SERINC2, SERINC3, SERPINB5, SERPING1, SERPINH1, SF3B1, SFN, SGK1, SHC1, SIGIRR, SIGLEC1, SIRPA, SKP1, SLAMF1, SLC11A1, SLC16A1, SLC1A5, SLC2A1, SMARCB1, SMC3, SMPD3, SNAI1, SNAI2, SOCS3, SOD1, SOD2, SPIB, SPINK5, SPOP, SPRY1, SPRY4, SRP54, SRSF2, STAT1, STAT2, STAT3, STAT5B, STAT6, STC1, STMN1, TACSTD2, TAP1, TAPBP, TAPBPL, TBX21, TCF7, TCL1A, TECR, TFE3, TGFBR2, THBD, THBS1, THY1, TIE1, TLR2, TLR4, TLR7, TLR8, TNC, TNFAIP3, TNFAIP6, TNFRSF10B, TNFRSF10C, TNFRSF10D, TNFRSF12A, TNFRSF13B, TNFRSF14, TNFRSF1A, TNFRSF1B, TNFRSF25, TNFRSF4, TNFSF10, TNFSF14, TPI1, TPM1, TPM4, TPSAB1, TRAT1, TREM1, TSPAN7, TUBB, TWF1, TXK, TXN2, TXNIP, TYMP, TYMS, U2AF1, UBB, UBC, UBE2C, UQCR10, UQCR11, UQCRQ, WIPF1, WNT7B, YTHDF2, ZAP70, ZBTB16, ZBTB20, ZC3H12A

Column: 41588_2025_2351_MOESM10_ESM.xlsx-source_data_Figure_6d-Position_in_eHistoMap_C; 41588_2025_2351_MOESM10_ESM.xlsx-source_data_Figure_6h-Position_in_eHistoMap_C
Genes (6): C2, C3, C4A, C5, C6, C7
